Paper: PMC4867219
Gene lists read by software from the paper's tables and supplementary files (Rummagene). Names were converted to human gene symbols, whatever the organism studied; row order is not kept.

Column: v1.xml-Table_3-Gene
Genes (16): ALOX15, ERCC3, GTF2H1, IL16, INSR, RAF1, ERCC4, PTGER4, CD86, CDKN2A, IL12B, RPA2, PLA2G2A, ITGB4, NOD2, XPC
